Paper: PMC12796752
Source: Rummagene, which extracts columns of genes from supplementary tables. Genes are given as human symbols even where the study used another organism, and not in the table's order.

Column: mmc2.xlsx-Data_S3-Unnamed_14; mmc2.xlsx-Data_S3-Unnamed_15
Genes (12): APOC1, CAMK1G, CARMIL1, CETP, CPS1, FADS1, FADS2, FEN1, LIPC, LIPG, MYRF, TMEM258

Column: mmc2.xlsx-Data_S3-Unnamed_18
Genes (10): ALDH1A2, APOE, CPS1, FADS2, HERPUD1, HSD11B1, NLRC5, SCGN, SLC12A3, TMEM258

Column: mmc2.xlsx-Data_S4-Unnamed_14
Genes (339): ABCA1, ABCA10, ABCG8, ABO, ACAA2, ACOT8, ACSS1, ACSS2, ADAMTS4, ADAP1, ADCY5, AFF1, AHSG, AKR1C4, ALMS1, AMPD2, ANKDD1B, ANKH, ANXA9, APOA5, APOB, APOC1, APOC3, APOE, AQP9, ARHGAP1, ARID1A, ASGR1, ATXN2, BABAM2, BAZ1B, BCAS3, BCAT2, BCL3, BCL7A, BCL7B, BEST1, BLK, BMERB1, BRCA2, BUD13, C1QTNF4, C2, C5orf34, C6orf15, CCDC38, CCDC92, CD40, CDH22, CEACAM16, CEACAM19, CELF1, CELSR2, CENPN, CENPW, CERS2, CES3, CETP, CFAP410, CHLSN, CILP2, CLPTM1, CLTCL1, COBLL1, CP, CPN1, CPS1, CSTPP1, CTRL, CTSA, CTSS, CYP26A1, CYP26C1, DAB2, DDX56, DEFB134, DEFB136, DHX16, DHX38, DLST, DNAH10, DNAH11, DOCK7, DOK7, DPEP2, DVL2, EDC4, EFCAB13, EHBP1, EHMT2, EIF2B4, EIF5A, ELL3, ELOVL2, ENTREP3, ERI1, EXOC6, FADS1, FADS2, FADS3, FAF1, FBXO4, FCGRT, FDFT1, FEN1, FNBP1L, FNBP4, FNDC4, FRMD5, FTO, FUT2, FZD9, G6PC2, GALNT2, GAS6, GATA4, GATM, GCK, GCKR, GGT7, GLDC, GLS, GNAT2, GOLPH3L, GPAM, GPIHBP1, GSTA5, GSTM1, GTF3C2, H1-5, HAVCR1, HERPUD1, HGFAC, HIF1AN, HLA-DQA1, HLA-DQA2, HLA-DQB1, HLA-DRA, HLA-DRB1, HMGCR, HNF1A, HOGA1, HP, HPR, HSD17B14, HSPA1L, IFT172, IGSF23, INTS10, ITIH3, JMJD1C, KANK2, KDF1, KLF14, KLHL8, L3MBTL3, LDHAL6A, LDLR, LDLRAP1, LILRA4, LILRB3, LIPC, LIPG, LPA, LPL, MACO1, MADD, MARCHF8, MAU2, MCCD1, MFAP1, MFHAS1, MICB, MLXIPL, MMAB, MMP9, MOGAT2, MSL2, MSRA, MT1X, MTARC1, MTCH2, MTMR9, MUC21, MUC22, MYB, MYBPC3, MYBPHL, MYO5B, MYRF, NAT2, NCAN, NDUFS2, NECTIN2, NFATC3, NLRC5, NOTCH4, NPC1L1, NPEPPS, NR0B2, NR1H3, NR1I3, NUDC, NUP160, OR4A47, OR5V1, OXCT1, PAH, PARP10, PCCB, PCIF1, PCSK9, PDK1, PDXDC1, PEMT, PEX6, PFKFB2, PFKM, PFKP, PGS1, PHKG1, PIGV, PINX1, PKD1L3, PKD2L1, PLA2G12B, PLA2G15, PLEC, PLG, PLTP, PMFBP1, PNPLA3, POC5, POLK, POLR1H, PPDPFL, PPM1K, PPP1R16A, PPP1R18, PPP1R3B, PRAG1, PRKAG2, PRKAR1A, PSKH1, PSORS1C1, PSRC1, PTPRJ, PVR, PYROXD2, RAB3IL1, RCN3, REEP3, RHCE, RP1L1, RSPO3, RSRP1, SCARB1, SCD, SCGB1D2, SDC1, SEC31B, SERPINA1, SERPINA6, SH2B3, SHROOM3, SIK3, SKIC2, SLC12A3, SLC12A5, SLC13A5, SLC17A2, SLC17A3, SLC18A1, SLC1A4, SLC22A1, SLC22A2, SLC22A3, SLC38A4, SLC44A5, SLC51A, SLC60A2, SLC7A6, SLCO1B1, SMARCA4, SNTB1, SNX21, SNX5, SOAT2, SPATA31H1, SPRYD4, SPTLC3, ST3GAL2, ST3GAL4, SURF4, TAT, TBKBP1, TBL2, TDRD15, TECTB, TGDS, TIMD4, TM4SF5, TM6SF2, TMEM147, TMEM258, TMEM50A, TMPRSS11E, TNF, TNKS, TNPO1, TOMM40, TP53BP1, TRIB1, TRIM5, TRPS1, TTC39B, UBE2L3, UBE2L6, UNC80, UTP4, UVRAG, VEGFA, VPS11, WDHD1, WDR20, WDR76, WFDC11, WFDC13, WFDC3, WFDC8, XKR6, ZFAND2A, ZFHX3, ZNF318, ZNF335, ZNF664-RFLNA, ZPR1, ZSCAN26, ZSWIM3

Column: mmc2.xlsx-Data_S4-Unnamed_15
Genes (307): ABCA1, ABCA10, ABCG8, ABO, ACOT8, ACP2, ACSS1, ACSS2, ADAMTS4, ADCY5, ADH4, AFF1, AHSG, AKR1C4, ALDH1A2, ALMS1, AMPD2, AMPD3, ANKDD1B, ANKH, APOA5, APOB, APOC1, APOC3, APOC4, APOE, ARHGAP1, ARID1A, ASGR1, ATXN2, BABAM2, BAZ1B, BCAS3, BCAT2, BCL7A, BCL7B, BEST1, BLK, BMERB1, BRCA2, BTNL2, BUD13, C2, C5orf34, C6orf15, CATSPER2, CCDC38, CCDC92, CD40, CELF1, CELSR2, CENPN, CERS2, CES3, CETP, CHLSN, CILP2, CLPTM1, CLTCL1, COBLL1, COX19, CP, CPS1, CSTPP1, CTRL, CTSA, CTSS, CYP26A1, CYP26C1, CYP2W1, DAB2, DCPS, DDX19B, DDX56, DEFB134, DEFB136, DGCR6, DLST, DNAH11, DOCK7, DOK7, DPEP2, DVL2, EDC4, EFCAB13, EHBP1, EIF2B4, EIF5A, ELL3, ELOVL2, ENTREP3, ERI1, FADS1, FADS2, FADS3, FAF1, FBXO4, FCGRT, FEN1, FNBP4, FNDC4, FRMD5, FTO, FUT2, FZD9, G6PC2, GABBR1, GALNT2, GAS6, GATA4, GCK, GCKR, GGT7, GLDC, GLS2, GNAT2, GOLPH3L, GPAM, GPIHBP1, GSTA5, GSTM1, GTF3C2, H1-5, HAVCR1, HGFAC, HLA-DQA1, HLA-DQB1, HLA-DRA, HLA-DRB1, HMGCR, HNF1A, HOGA1, HP, HPR, HSD17B14, HSPA1L, HYPK, IFT172, IGF2R, IGSF23, ITIH4, JMJD1C, KANK2, KDF1, KLHL8, L3MBTL3, LDLR, LIPC, LIPG, LPA, LPL, MACO1, MADD, MARCHF8, MAU2, MFAP1, MFHAS1, MICA, MIP, MLXIPL, MMAB, MMP9, MSH5, MSRA, MTARC1, MTCH2, MTMR9, MUC21, MYB, MYBPC3, MYBPHL, MYO5B, MYRF, NCAN, NDUFS2, NECTIN2, NFATC3, NLRC5, NOTCH4, NPC1L1, NR0B2, NR1H3, NTAN1, NUDC, NUP160, OR5V1, OXCT1, PAH, PARP10, PCIF1, PCSK9, PDK1, PDXDC1, PEMT, PEX6, PFKFB2, PFKM, PFKP, PGS1, PHKG1, PINX1, PKD1L3, PKD2L1, PLA2G12B, PLA2G15, PLEC, PLG, PLTP, PMFBP1, PNPLA3, POC5, POLK, POLR1H, PPM1K, PPP1R16A, PPP1R18, PRKAG2, PSKH1, PSORS1C1, PSRC1, PTPRJ, PVR, PYROXD2, RAB3IL1, RCN3, REEP3, RFLNA, RHCE, RORA, RP1L1, RSPO3, RSRP1, SCARB1, SCD, SCGB1D2, SEC31B, SERPINA1, SERPINA6, SH2B3, SHROOM3, SIK3, SKIC2, SLC12A3, SLC12A5, SLC13A5, SLC17A2, SLC17A3, SLC1A4, SLC22A1, SLC22A2, SLC22A3, SLC38A4, SLC51A, SLC60A2, SLCO1B1, SMARCA4, SMC4, SNX21, SOAT2, SPATA31H1, ST3GAL2, ST3GAL4, SURF4, TAT, TBKBP1, TBL2, TDRD15, TGDS, TIMD4, TM4SF5, TM6SF2, TMEM147, TMEM258, TMEM50A, TMPRSS11E, TNPO1, TOMM40, TOMM40L, TP53BP1, TRIM5, TRPS1, TTC39B, TXNL4B, UBE2L3, UBE2L6, UNC80, UTP4, UVRAG, VARS2, VEGFA, VPS11, WDHD1, WDR20, WDR76, WFDC11, WFDC13, WFDC3, WFDC8, WIPI1, XKR6, ZFAND2A, ZNF335, ZNF664, ZPR1, ZSCAN16, ZSCAN26, ZSWIM3

Column: mmc2.xlsx-Data_S4-Unnamed_18
Genes (250): ABCA1, ABCG5, ABO, ACADVL, ACSL5, ACSS2, ADAM10, ADAP1, ADCY5, ADM, AHI1, AIF1, AKR1C8, ALDH1A2, ALDH1L1, ALMS1, ANKDD1B, ANKH, APOB, APOC1, APOE, ASGR1, ATG4C, B3GNT9, BABAM2, BAG6, BCAT2, BCL3, BEST1, BFAR, BLK, BMERB1, BORCS8, BUD13, BUD23, C12orf43, C4A, C4orf36, C6orf15, CATSPER2, CCDC38, CCDC92, CD40, CDKN2C, CDSN, CEACAM19, CELSR2, CENPW, CETP, CFAP410, CHLSN, CLEC18A, CLPTM1, COBLL1, COG4, CP, CPOX, CPS1, CST7, CSTPP1, CTSS, CYP26A1, CYP26C1, DAB2, DAGLA, DCPS, DDB2, DGAT2, DGCR6, DNAH11, DNMBP, DOCK7, DOK7, DUS2, EFCAB13, EIF5A, EPS15, ERI1, EXOC6, EXOSC6, FADS1, FADS2, FADS3, FAM149B1, FAM167A, FLOT1, FTO, GALNT2, GATM, GCH1, GCSH, GLDC, GLS2, GNAI3, GNMT, GOLPH3L, GPIHBP1, GPN1, GSTA1, GSTM1, H2BC5, HAVCR1, HCAR3, HCN3, HERPUD1, HGFAC, HLA-A, HLA-C, HLA-DQA2, HLA-DRB1, HLA-DRB5, HLA-F, HMGCR, HNF1A, HNRNPA2B1, HOGA1, HP, HSD17B13, IFT172, IGF2R, ITIH4, JAZF1, JMJD1C, KANK2, KLF14, KRTCAP3, LDLR, LILRA5, LIPC, LIPG, LPA, LPL, MACO1, MAF, MAP3K1, MAPDA, MAU2, MICA, MICB, MINDY2, MLXIPL, MMP9, MOK, MSRA, MT1X, MTCH2, MYBPC3, MYO5B, NAB1, NDE1, NDUFS2, NECTIN2, NFE2L3, NLRC5, NNT, NOTCH4, NPC1L1, NR1H3, NRBF2, NTAN1, OASL, OXCT1, P4HA2, PAFAH1B2, PARP10, PCYT1A, PDK1, PDXDC1, PFKFB2, PFKP, PGS1, PIGV, PINX1, PKD2L1, PLEC, PLEKHA4, PLG, PLTP, POC5, POLM, PPM1K, PPP1R18, PRKAG2, PRMT7, PRODH, PTPRJ, PVR, PYROXD2, RAB3IL1, RCN3, REEP3, RFXANK, RGS12, RPS6KL1, RRN3, RSPO3, RSRP1, SAMM50, SCARB1, SCGB1D2, SEC31B, SERPINA1, SERPINA10, SERPINA6, SHROOM3, SIK3, SLC12A3, SLC13A5, SLC17A3, SLC1A4, SLC22A1, SLC22A3, SLC38A4, SLC60A2, SLCO1B1, SMARCA4, SOAT2, SORT1, SPRYD4, ST3GAL4, SURF1, SYCP2L, TDRD15, TGDS, TMED4, TMED6, TMEM255B, TMEM258, TMPRSS11E, TNNC2, TOMM40, TRIB1, TRIM5, TTC32, UBE2L3, UFD1, UGT2B17, UNC80, UVRAG, VEGFA, VMO1, VPS11, WASHC2C, WFDC10B, WFDC3, ZDHHC18, ZFAND2A, ZKSCAN4, ZNF335, ZPR1

Column: mmc2.xlsx-Data_S5-Unnamed_6
Genes (14): ALDH1A2, APOE, CETP, CPS1, FADS2, HERPUD1, HSD11B1, LIPC, LIPG, MYRF, NLRC5, SCGN, SLC12A3, TMEM258

Column: mmc2.xlsx-Data_S6-Unnamed_11
Genes (342): ABCA1, ABCA10, ABCG5, ABCG8, ABO, ACAA2, ACOT8, ACP2, ACSL5, ACSS1, ACSS2, ADAM10, ADAMTS4, ADAP1, ADCY5, ADH4, ADM, AHI1, AHSG, AKR1C4, AKR1C8, ALDH1A2, ALDH1L1, ALMS1, AMPD3, ANKDD1B, ANKH, APOA5, APOB, APOC1, APOC3, APOC4, APOE, ASGR1, ATG4C, ATXN2, B3GNT9, BABAM2, BCAS3, BCAT2, BCL3, BCL7A, BEST1, BFAR, BLK, BMERB1, BRCA2, BTNL2, BUD13, BUD23, C12orf43, C2, C4A, C4orf36, C6orf15, CATSPER2, CCDC38, CCDC92, CD40, CDKN2C, CDSN, CEACAM19, CELSR2, CENPW, CERS2, CETP, CFAP410, CHLSN, CLEC18A, CLPTM1, COBLL1, COG4, CP, CPOX, CPS1, CSTPP1, CTRL, CTSA, CTSS, CYP26A1, CYP26C1, CYP2W1, DAB2, DAGLA, DCPS, DDB2, DGAT2, DGCR6, DNAH11, DNMBP, DOCK7, DOK7, DVL2, EDC4, EFCAB13, EHBP1, EIF5A, ELL3, EPS15, ERI1, EXOC6, EXOSC6, FADS1, FADS2, FADS3, FAM149B1, FAM167A, FLOT1, FNBP1L, FRMD5, FTO, FUT2, FZD9, G6PC2, GALNT2, GATA4, GATM, GCH1, GCKR, GCSH, GLDC, GLS2, GNAI3, GNMT, GOLPH3L, GPAM, GPIHBP1, GSTA1, GSTM1, GTF3C2, H1-5, H2BC5, HAVCR1, HCAR3, HCN3, HERPUD1, HGFAC, HLA-A, HLA-C, HLA-DQA1, HLA-DQA2, HLA-DQB1, HLA-DRA, HLA-DRB1, HLA-DRB5, HLA-F, HMGCR, HNF1A, HNRNPA2B1, HOGA1, HP, HSD11B1, HSD17B13, HSPA1L, HYPK, IFT172, IGF2R, INTS10, ITIH4, JAZF1, JMJD1C, KANK2, KLF14, KRTCAP3, L3MBTL3, LDLR, LILRA5, LIPC, LIPG, LPA, LPL, MACO1, MADD, MAF, MAP3K1, MAPDA, MAU2, MICA, MICB, MINDY2, MIP, MLXIPL, MMAB, MMP9, MOK, MSRA, MT1X, MTARC1, MTCH2, MYBPC3, MYBPHL, MYO5B, MYRF, NAB1, NAT2, NCAN, NDE1, NDUFS2, NECTIN2, NFE2L3, NLRC5, NNT, NOTCH4, NPC1L1, NR0B2, NR1H3, NR1I3, NRBF2, NTAN1, OASL, OR4A47, OXCT1, P4HA2, PAFAH1B2, PAH, PARP10, PCCB, PCSK9, PCYT1A, PDK1, PDXDC1, PEMT, PEX6, PFKFB2, PFKM, PFKP, PGS1, PHKG1, PIGV, PINX1, PKD2L1, PLEC, PLEKHA4, PLG, PLTP, PNPLA3, POC5, POLM, PPM1K, PPP1R16A, PPP1R18, PRKAG2, PRMT7, PRODH, PSORS1C1, PSRC1, PTPRJ, PVR, PYROXD2, RAB3IL1, RCN3, REEP3, RFLNA, RFXANK, RGS12, RHCE, RORA, RP1L1, RPS6KL1, RRN3, RSPO3, RSRP1, SAMM50, SCARB1, SCGB1D2, SCGN, SDC1, SEC31B, SERPINA1, SERPINA10, SERPINA6, SH2B3, SHROOM3, SIK3, SKIC2, SLC12A3, SLC13A5, SLC17A3, SLC1A4, SLC22A1, SLC22A2, SLC22A3, SLC38A4, SLC60A2, SLCO1B1, SMARCA4, SMC4, SNTB1, SNX21, SNX5, SOAT2, SORT1, SPATA31H1, SPRYD4, ST3GAL4, SURF1, SYCP2L, TAT, TBKBP1, TDRD15, TGDS, TIMD4, TM6SF2, TMED4, TMED6, TMEM147, TMEM255B, TMEM258, TMPRSS11E, TNNC2, TNPO1, TOMM40, TOMM40L, TP53BP1, TRIB1, TRIM5, TRPS1, TTC32, TTC39B, UBE2L3, UBE2L6, UFD1, UGT2B17, UNC80, UVRAG, VEGFA, VMO1, VPS11, WASHC2C, WFDC10B, WFDC3, WFDC8, WIPI1, XKR6, ZDHHC18, ZFAND2A, ZKSCAN4, ZNF335, ZPR1, ZSCAN16, ZSCAN26, ZSWIM3
